Paper: PMC5156714
Gene lists read by software from the paper's tables and supplementary files (Rummagene). Names were converted to human gene symbols, whatever the organism studied; row order is not kept.

Column: fmicb-07-01916.nxml--Analyte
Caption: A total of 40 cytokines were analyzed in the serum of all subjects (Table **2**)  Serum cytokine profile of children diagnosed with H. pylori positive and negative gastroduodenitisIL-1βIL2IL4IL6IL8IL10IL16CCL1CCL2CCL3CCL7CCL8CCL11CCL13CCL15CCL17CCL19CCL20CCL21CCL22CCL23CCL24CCL25CCL26CCL27CXCL1CXCL2CXCL5CXCL6CXCL9CXCL10CXCL11CXCL12CXCL16CXCL13CX3CL1GM-CSFINF-γMIFTNF-α
Genes (36): CX3CL1, CXCL13, CCL3, CCL2, CCL23, CXCL8, IL2, CCL25, IL6, CXCL12, CCL15, MIF, CXCL2, CCL24, CXCL6, CXCL11, CXCL5, CCL20, CCL11, CCL13, CXCL9, CCL17, CCL21, CCL8, CCL26, CCL1, IL10, CXCL16, CXCL1, CCL7, IL16, CXCL10, CCL27, CCL19, CCL22, IL4
